Paper: PMC6271031
Source: Rummagene, which extracts columns of genes from supplementary tables. Genes are given as human symbols even where the study used another organism, and not in the table's order.

Column: molecules-19-04708.nxml--Sensory_TRP_channels
Caption: the endogenous lipids that act on TRPs mostly in the context of pain modulation (**Table 1**)  The list of endogenous lipids that regulate sensory TRP channel activities introduced in this review and their TRP channel targetsTRPA1TRPV1TRPV3TRPV4TRPM8
Genes (5): TRPA1 TRPM8 TRPV1 TRPV3 TRPV4
